Gene lists read by software from the paper's tables and supplementary files (Rummagene). Names were converted to human gene symbols, whatever the organism studied; row order is not kept.

Genes (20): ATRX, ATM, AKT2, BRAF, AKT1, BRIP1, BRCA2, AMER1, BAP1, ARID1A, ASXL1, ARID2, BTK, BCOR, ALK, APC, BCL6, AR, ABL1, BRCA1
Column: mmc3.docx-0-Table_S2_Genes_included_in_the_QIAseq_Human_Comprehensive_Cancer_Panel

Genes (20): CDKN2A, CDK12, DDB2, CD79B, CDH1, CARD11, CYLD, DAXX, CSF1R, CREBBP, CBL, CD79A, BUB1B, CTNNB1, CDC73, CBLB, CRLF2, CIC, CDK4, CHEK2
Column: mmc3.docx-0-Table_S2_Genes_included_in_the_QIAseq_Human_Comprehensive_Cancer_Panel_1

Genes (20): DICER1, ERBB4, EZH2, FAS, EP300, TENT5C, ESR1, ECT2L, ERBB2, FANCA, FANCD2, FANCE, EPCAM, DNMT3A, FBXO11, EGFR, FBXW7, ERBB3, ERCC5, DDR2
Column: mmc3.docx-0-Table_S2_Genes_included_in_the_QIAseq_Human_Comprehensive_Cancer_Panel_2

Genes (20): HRAS, GATA2, FLCN, GATA1, H3-3A, FH, FLT3, IDH1, GNAQ, GNA11, FGFR2, HNF1A, GPC3, GATA3, FGFR3, GNAS, GRIN2A, H3C2, HSPH1, FUBP1
Column: mmc3.docx-0-Table_S2_Genes_included_in_the_QIAseq_Human_Comprehensive_Cancer_Panel_3

Genes (20): JAK2, IL7R, KMT2D, JAK1, MAP2K4, JAK3, KRAS, IKZF1, MAP2K2, IL6ST, MDM2, MAP4K3, MED12, KDR, KIT, IDH2, KLF6, MAP2K1, MAP3K1, KDM6A
Column: mmc3.docx-0-Table_S2_Genes_included_in_the_QIAseq_Human_Comprehensive_Cancer_Panel_4

Genes (20): NPM1, NOTCH1, NRAS, NOTCH2, PBRM1, MSH2, MEN1, NF1, MTOR, MLH1, PALB2, NFE2L2, MET, MUTYH, MYD88, PAX5, NFKBIA, MYC, NF2, MSH6
Column: mmc3.docx-0-Table_S2_Genes_included_in_the_QIAseq_Human_Comprehensive_Cancer_Panel_5

Genes (20): RET, SDHB, PIK3R1, PTEN, ROS1, PRKAR1A, PHF6, PIK3CA, PRDM1, PMS2, SF3B1, PDGFRA, RB1, SETD2, PPP2R1A, SLC7A8, RAC1, PTPN11, PTCH1, SMAD4
Column: mmc3.docx-0-Table_S2_Genes_included_in_the_QIAseq_Human_Comprehensive_Cancer_Panel_6

Genes (20): SUFU, SRC, TSHR, ZRSR2, SMO, TSC2, WT1, ZNF2, TSC1, SMARCB1, TNFRSF14, TNFAIP3, SMARCA4, TP53, STK11, TERT, SPOP, VHL, XPC, U2AF1
Column: mmc3.docx-0-Table_S2_Genes_included_in_the_QIAseq_Human_Comprehensive_Cancer_Panel_7

Genes (5): IDH1, SETD2, TP53, TSC1, IDH2
Column: mmc4.docx-0-Table_S3_Primers_for_Sanger_sequencing

Genes (24): PCK2, PTX3, BEX2, ADM2, CTH, NPIPB13, SPX, MEGF11, DDIT4, CSTA, SESN2, GPT2, MT1X, SLC6A9, HOXB9, HRK, ASNS, TRIB3, LRRIQ1, GDF15, VLDLR, GALNT13, BCHE, PHGDH
Column: mmc6.xlsx-TC_SW_UP-Ensembl; mmc6.xlsx-TC_SW_UP-symbol

Genes (17): XYLB, PLXNA2, GDF15, PHGDH, ADM2, ASNS, RAB3IP, NGFR, MAP2, KIF21B, KCNT2, S1PR1, CCDC169, ACSS3, VLDLR, GNPDA1, PSAT1
Column: mmc6.xlsx-TC_L2_UP-Ensembl; mmc6.xlsx-TC_L2_UP-symbol

Genes (8): PHGDH, ASNS, CHAC1, NUDT10, ADM2, GDF15, VLDLR, PTGER3
Column: mmc6.xlsx-SW_L2_UP-Ensembl; mmc6.xlsx-SW_L2_UP-symbol

Genes (5): ASNS, PHGDH, ADM2, GDF15, VLDLR
Column: mmc6.xlsx-TC_SW_L2_UP-Ensembl; mmc6.xlsx-TC_SW_L2_UP-symbol

Genes (152): OLFM2, CSF2, TP53I11, GDF5, PLEKHG4B, SGCA, GPR68, KRT4, TTLL6, LHX4, WFDC1, RASGRF1, LYPD1, WDFY4, TRPV2, SRRM3, SCUBE1, REEP1, TM4SF18, CYP19A1, HAS3, RIPK4, IL1B, VIPR1, TUBA4A, APOC1, CD300C, IRAG1, GGT5, KRT7, ASB2, ME3, FGFBP1, HTR1D, PRCD, ACTG2, PSG1, ALK, GALNTL6, MAPK13, AIF1L, KCNK6, ELAPOR1, TMEM102, ACTA2, CARD10, COL5A3, CACNA1G, SLC2A12, ACVRL1, EEF1A2, CTHRC1, CMKLR1, IER3, CRABP2, TNFSF15, CYP1A1, CDK15, LAMB4, PLEKHG4, IL27RA, C5AR2, SCG5, ZNF608, SERPINB2, SUGCT, TGFBI, RAB37, RAET1E, ADAMTS14, ADAP1, MMP13, DNM3, ACTBL2, STAP2, GRIN2A, PADI3, AP1M2, CACNA1E, MPP4, TGM2, COLEC12, OTULINL, PEX5L, PORCN, CCR1, SNCG, ERMN, KRT79, PCDHGC5, NKD2, IL22RA1, ARHGEF16, VXN, MFAP2, CDA, MATK, NPTX1, ACOX2, TMEM184A, MFNG, SLC1A7, RIPOR3, F2RL3, CYTH4, OLFML2B, B4GALNT2, ZNF423, SLC25A45, RDH5, MMP1, TRPM8, SUSD4, BMF, KCND3, TMEM132B, ADAMTS5, SHISA2, UCN2, ST6GALNAC3, CCL2, SCNN1A, CALB2, CLEC3B, PHOSPHO1, PRKCH, ANXA8, ITGB4, SERPINA6, MN1, TACR1, GLDN, ANK1, TLR5, PLAU, IL1RN, SPAAR, HRCT1, P2RY6, KIT, MMRN2, SPINT2, SYNJ2, ODAD3, SIM2, THBS1, PIWIL2, AK5, KRT80, SLCO2A1, EHF, VIT
Column: mmc7.xlsx-TC_SW_DOWN-Ensembl

Genes (153): SGCA, CSF2, RAB37, VIT, WDFY4, CTHRC1, TMEM184A, CCR1, KRT80, SHISA2, EHF, HRCT1, SERPINA6, MPP4, ST6GALNAC3, ACOX2, TRPM8, APOC1, IL1RN, TAS2R14, PHOSPHO1, TRPV2, TMEM132B, TTLL6, MFAP2, REEP1, KIT, THBS1, MMRN2, PRCD, IL27RA, PIWIL2, VXN, ASB2, TGFBI, CYP1A1, RASGRF1, OTULINL, SCG5, GLDN, SLC1A7, PORCN, MN1, RIPOR3, ACTBL2, UCN2, P2RY6, DNM3, VIPR1, PLEKHG4, TGM2, ZNF608, IER3, HAS3, ACTG2, IL1B, SUSD4, GRIN2A, IRAG1, CALB2, PLEKHG4B, CACNA1E, ACVRL1, CLEC3B, SYNJ2, CYP19A1, ALK, EEF1A2, MMP1, ADAMTS14, TNFSF15, B4GALNT2, LYPD1, AP1M2, CDK15, BMF, MATK, MFNG, PSG1, CD300C, AIF1L, SIM2, MAPK13, GALNTL6, LHX4, SUGCT, SLC25A45, KRT79, TMEM102, SCNN1A, PLAU, TP53I11, RDH5, C5AR2, NPTX1, CARD10, PEX5L, KRT7, PCDHGC5, ANK1, CACNA1G, KCND3, RIPK4, TUBA4A, OLFML2B, SPINT2, TLR5, TM4SF18, RAET1E, ERMN, SNCG, SRRM3, TACR1, PADI3, ADAP1, F2RL3, COL5A3, KCNK6, SLC2A12, SLCO2A1, ACTA2, SPAAR, FGFBP1, SERPINB2, CYTH4, HTR1D, GPR68, COLEC12, IL22RA1, GGT5, ADAMTS5, AK5, ZNF423, NKD2, ANXA8, ME3, ITGB4, WFDC1, LAMB4, CRABP2, STAP2, MMP13, SCUBE1, CCL2, OLFM2, KRT4, CMKLR1, CDA, ELAPOR1, PRKCH, ARHGEF16, GDF5, ODAD3
Column: mmc7.xlsx-TC_SW_DOWN-symbol

Genes (256): SGCA, BMF, RNF224, PNPLA3, EDN1, NCAM2, CACNA1H, DDB2, IGFBP5, HTR1D, CYSLTR1, AOC3, SPHK1, DHRS9, MYH15, ARHGEF16, C1orf54, FRG2, CXCL8, IGSF10, ME3, FGFBP2, IL17B, CST1, EVA1C, CCR1, KRTAP1-5, PRCD, LRP4, OXTR, SAT1, TSPYL2, ADHFE1, SAMD12, COL3A1, TMEM92, MASP1, PPFIBP2, KCNJ15, NCKAP5, LHX4, SLC14A1, ENDOU, TMEM132B, TM4SF18, MPP4, PIK3IP1, KCNK12, ENPP3, CD300C, OLR1, CCDC88B, KRT34, AMTN, MYO16, GARIN1A, NXF3, THBD, IL1RN, ACOX2, GDF5, TNFSF13B, DRD1, SOX18, CFAP251, TAS1R1, ECSCR, TRMT9B, SLAMF8, IL24, ABCC2, SYT17, MMP13, BCAN, RARB, PMEL, CADM1, MUSK, LYPD1, SPTB, PLPP4, CASTOR1, SSX1, NEK10, IER3, CALB2, WDR72, CDK15, LMNTD2, HIC1, ZNF423, ADAMTS17, CAMK2B, XIRP2, PLN, CYP1A1, PTGS1, GBP2, GRIN2D, LRRC15, PTPRE, PRSS12, LGALS9, TGFBI, RIPK4, MAOA, GPR68, PCDHGC5, SERPINB2, KIT, CCDC141, DRP2, GASK1B, KRT7, NCEH1, ACP3, ANK3, ALOX5AP, RAB17, RAET1E, ALPK2, CYTH4, MYO7B, FOXF1, IL1R2, CMKLR1, ANXA8, ANK1, AOX1, LTF, ACTBL2, ACHE, PEX5L, SERPIND1, TNFRSF21, IL1B, PHOSPHO1, FLG, ATP8B4, PADI3, COL7A1, LRMDA, TF, HYAL1, COL1A1, MST1R, OLFM2, PDE4D, FCRLA, SUCNR1, CST4, SLC12A8, EYS, SCG5, CA11, GCSAML, ERMN, PTGS2, CDA, CACNG7, ATOH8, SIGLEC15, TFPI2, CDH6, TCIM, BMP2, CEMIP, FRMPD3, NPTX1, PLEKHG4B, IRAG1, DLX3, SNED1, RELN, NAT16, GPSM3, PCDHGB1, MMP1, KRT80, LMTK3, HECW2, SUSD4, NOG, THBS1, CDK3, MYPN, ELAPOR1, TRPM8, SLC2A5, SNCG, CYSRT1, LRRC2, ADAMTS18, UCN2, KPNA7, SEMA5B, SERPINB7, RYR3, TLR6, KRTAP2-3, PLP1, PLA2G4A, ARHGAP30, CYP26B1, DNM3, SH2D1B, INSC, IL16, TACR1, MAPK13, P2RY6, RAB37, CRABP2, FAM43A, CCL2, UGT1A7, RYR2, KCNK6, ACTA2, RNF128, ZNF467, COL5A3, EHF, CORO6, ACTG2, CACNA1G, PSG6, ADAM19, ADAMTS14, CACNA2D3, PRKCH, GNG11, FNDC5, WNT7B, GALNT5, RTP3, WNT5A, STC1, PALMD, ACKR4, STC2, B4GALNT2, KCNK2, ENO3, SLC24A3, RAB26, CARD10, VIT, HAS3, CCL7, TXNIP, CA9, AGER, DNAH10, HHIP, C1orf94
Column: mmc7.xlsx-TC_L2_DOWN-Ensembl; mmc7.xlsx-TC_L2_DOWN-symbol

Genes (129): NPY4R, MAPK13, IL1B, SIPA1L2, P2RY6, MUC1, CACNA1G, B4GALNT2, CDK15, CYP1A1, SUSD4, OLFM2, ERMN, SERPINB2, ADGRF5, PHOSPHO1, PADI1, MS4A4A, UCN2, CDA, IRAG1, ANK1, VIT, ALPP, RAB7B, AHRR, PLEKHG4B, CRABP2, UGT1A10, PRKCH, ITGA11, NOTCH3, PRCD, ARHGAP9, S100A2, SGCA, PEX5L, KIT, NPTX1, TRPM8, ROS1, EHF, ADGRF1, ALDH1A3, ADGRF4, ARHGEF16, ACTA2, CCR1, IRF6, CYP1B1, HTR1D, HAS3, LHX4, TM4SF18, ARL4C, BMF, IL6, CSF1R, ELAPOR1, EGR2, CARD10, FOXS1, NGEF, LYPD1, ACTBL2, CIITA, CCL2, KCNK6, CCN4, KRT80, TCEA3, STRA6, MMP13, GDF5, IL1RN, SNCG, RAB37, TACR1, DACT1, MYLK2, ANXA8, PADI3, HES1, ACTG2, CYTIP, CRISPLD2, GPR68, CMKLR1, C10orf90, FGF7, RIPK4, C1QTNF6, SCG2, FPR1, CYTH4, MPP4, TMEM145, OR2T8, DNM3, MMP1, NPY4R2, ME3, SYNC, LBH, CALB2, TMEM132B, EGR1, COL16A1, AQP4, CSDC2, C7, RTL9, IER3, TMEM156, PTHLH, SCG5, TGFBI, ACKR3, KRT7, CD300C, GAB3, PCDHGC5, ZNF423, RAET1E, ACOX2, ADAMTS14, HSF2BP, COL5A3, THBS1
Column: mmc7.xlsx-SW_L2_DOWN-Ensembl

Genes (128): PRCD, ITGA11, TMEM156, MPP4, PHOSPHO1, DNM3, TMEM145, MS4A4A, SIPA1L2, CRABP2, CDA, FOXS1, P2RY6, CD300C, OR2T8, CARD10, TRPM8, CMKLR1, CYP1B1, MAPK13, HTR1D, TMEM132B, ARL4C, SCG5, CCN4, IRF6, FGF7, ZNF423, FPR1, LHX4, IER3, TGFBI, CYTH4, CCR1, PEX5L, RAET1E, THBS1, ERMN, VIT, NPTX1, GPR68, KIT, ACKR3, ARHGEF16, TM4SF18, CRISPLD2, C1QTNF6, CYTIP, EGR1, OLFM2, ADGRF4, SUSD4, IRAG1, CDK15, ADGRF5, KRT7, CCL2, HAS3, ALPP, ROS1, B4GALNT2, CYP1A1, SYNC, UGT1A10, MUC1, ARHGAP9, ANXA8, IL6, NGEF, GAB3, ACOX2, DACT1, MMP1, IL1B, C10orf90, ME3, SNCG, RTL9, HES1, MYLK2, S100A2, NPY4R2, ADGRF1, PRKCH, PADI1, ACTBL2, CSDC2, CSF1R, COL16A1, ELAPOR1, TACR1, CALB2, SGCA, EGR2, ANK1, ACTA2, UCN2, MMP13, KCNK6, NOTCH3, PTHLH, PLEKHG4B, SCG2, SERPINB2, RAB37, ACTG2, BMF, PADI3, NPY4R, AQP4, CACNA1G, RIPK4, C7, PCDHGC5, STRA6, TCEA3, GDF5, ADAMTS14, IL1RN, HSF2BP, COL5A3, RAB7B, LYPD1, EHF, KRT80, ALDH1A3, CIITA, LBH
Column: mmc7.xlsx-SW_L2_DOWN-symbol

Genes (73): CDA, UCN2, NPTX1, RIPK4, KRT80, ERMN, CD300C, CCL2, ANXA8, ZNF423, CARD10, IER3, TM4SF18, IL1RN, CMKLR1, THBS1, IRAG1, RAET1E, SNCG, ACTG2, PRCD, DNM3, SGCA, MMP13, RAB37, CCR1, TMEM132B, HAS3, KIT, GPR68, KRT7, TGFBI, P2RY6, MAPK13, ANK1, SCG5, ACTA2, ADAMTS14, CDK15, ACOX2, CYP1A1, LHX4, ME3, PADI3, MPP4, PCDHGC5, IL1B, LYPD1, GDF5, OLFM2, ELAPOR1, SERPINB2, ARHGEF16, SUSD4, TACR1, VIT, MMP1, PEX5L, CALB2, PHOSPHO1, BMF, EHF, CYTH4, COL5A3, CACNA1G, HTR1D, ACTBL2, PRKCH, PLEKHG4B, CRABP2, B4GALNT2, TRPM8, KCNK6
Column: mmc7.xlsx-TC_SW_L2_DOWN-Ensembl; mmc7.xlsx-TC_SW_L2_DOWN-symbol

Paper: PMC10990714
